Paper: PMC8129120
Gene lists read by software from the paper's tables and supplementary files (Rummagene). Names were converted to human gene symbols, whatever the organism studied; row order is not kept.

Column: 41467_2021_23156_MOESM4_ESM.xlsx-fig3g_h_i-mouse
Genes (6): KRAS, LZTR1, NRAS, PTPN11, RAF1, SOS1
